Gene lists read by software from the paper's tables and supplementary files (Rummagene). Names were converted to human gene symbols, whatever the organism studied; row order is not kept.

Genes (176): ABCA2, ADCY7, ADCY9, AGO4, ANGPTL6, APOBEC3F, APOL1, APOL2, APOL3, ARL2, ART3, BRD2, BST2, BTN2A1, BTN2A2, C5orf34, CALHM6, CANT1, CCDC149, CD6, CDKN1A, CFB, CFHR3, CHRNA5, CIMAP1B, COL9A3, COX19, CPLANE2, CXCL10, CXCL11, CYGB, DDX60, DDX60L, DEXI, DTX3L, E2F4, EMC9, ENDOV, ENTHD1, ENTREP1, EPCAM, EPN3, FA2H, FAM114A1, FAM149A, FANCL, FBXO39, FMNL1, GARIN3, GAS2L2, GBP2, GBP4, GBP7, GCA, GCAT, GIMAP1, GJC2, GJD3, GMEB2, GNG12, GPR137C, GPR27, H3-5, H3C4, HAPLN1, HECTD2, HEPACAM2, HERC5, HLA-B, HLA-DPA1, HLA-DPB1, HLA-DQA1, HLA-DQB1, HLA-DRB1, HNRNPC, HPS4, HSPBAP1, IDO2, IFI27L2, IFI44, IL2RA, IL32, IL5, INPP4B, IRF1, KAT2A, KCNN3, KCTD14, KCTD20, KDM7A, KIAA1755, KLHL15, KLKB1, LCAT, LCK, LNPEP, LRRC8B, MAD2L2, MARS2, MAST3, MCM5, MED18, MFGE8, MICB, MMP25, MROH6, MX1, MYH9, NDUFC2-KCTD14, NR4A1, NSL1, NT5DC2, NUMA1, OAS2, OAS3, PARP15, PDCD1LG2, PLAAT2, PLCL1, PLEKHA4, PLEKHH1, PLEKHM3, PSMB8, PSMB9, PXT1, QSER1, RBCK1, RBL1, REC8, RFESD, RHOC, RIPK2, RNF181, RPS14, RSAD2, SAMHD1, SCO2, SECTM1, SEPTIN4, SERBP1, SH3GL3, SLC16A12, SLFN12, SMARCD1, SNAP91, SP140, SPMAP2L, SYCE3, TAFA1, TAP1, TBC1D20, TCOF1, TEX19, THOC5, TM4SF5, TMEM101, TMPRSS2, TNFAIP6, TNFRSF14, TNP2, TOPORS, TRIM69, UBD, UBE2L6, UQCC5, USP51, VAMP1, VAT1, WARS1, WDR86, WRN, ZBTB12, ZDHHC6, ZFPM1, ZMYND15, ZNF283
Column: szad003_suppl_supplementary_tables.xlsx-Supplementary_Table_2-Ileum_Differentially_Expressed_Genes
Caption: cells, CD with n = 5532 cells, and UC with n = 7865 cells (**Supplementary Table S1**)  Click here for additional data file

Genes (132): ABCA2, ALDH7A1, ANGPTL6, APOL1, APOL2, ARL2, ART3, BRD2, BTN2A1, BTN2A2, C1RL, CALHM6, CANT1, CARD16, CD6, CDHR5, CDKN1A, CFB, CFHR3, CHRD, CHRNA5, CIMAP1B, COL9A3, CXCL11, CYGB, DDX60L, DTX3L, EMC9, ENDOV, ENTHD1, EPCAM, FA2H, FBXO39, GARIN3, GBP2, GBP4, GBP7, GCA, GJD3, GMEB2, GPR27, H4C4, HECTD2, HEPACAM2, HERC5, HLA-B, HLA-DPA1, HLA-DPB1, HLA-DQA1, HLA-DQB1, HNRNPC, HPS4, HSPBAP1, ICA1L, ICAM4, IDO2, IFI27L2, IFI44, IL2RA, IL32, IL5, INPP4B, KAT2A, KDM7A, KIAA1755, KLKB1, LACTBL1, LCAT, LCK, LRRC8B, MAD2L2, MARS2, MAST3, MFGE8, MICB, MMP25, MX1, MYH9, NCOA5, NDUFS2, NKX2-6, NT5DC2, NUMA1, OAS2, OAS3, PARD6B, PARP15, PDCD1LG2, PLAAT2, PLCL1, PLEKHH1, PLEKHM3, PPAN-P2RY11, PSMB8, PSMB9, QSER1, RBL1, RHOC, RNF181, RPS14, RSAD2, SAMHD1, SCO2, SECTM1, SEPTIN4, SIL1, SLC16A12, SP140, SPMAP2L, SYCE3, TAP1, TEKT1, TEX19, TM4SF5, TMPRSS2, TNFAIP6, TNFRSF14, TNP2, TOPORS, TRIM69, TRRAP, UBE2L6, UQCC5, VAMP1, VAT1, WARS1, WDR86, ZBTB12, ZBTB22, ZDHHC6, ZMYND15, ZNF283
Column: szad003_suppl_supplementary_tables.xlsx-Supplementary_Table_2-Unnamed_4
Caption: cells, CD with n = 5532 cells, and UC with n = 7865 cells (**Supplementary Table S1**)  Click here for additional data file

Genes (152): ABCA2, ADCY7, ADCY9, APOL1, APOL2, APOL3, ARL2, ART3, BAZ1B, BRD2, BTN2A1, BTN2A2, C19orf12, CALHM6, CANT1, CCDC149, CCDC68, CCL17, CD6, CDC40, CDHR5, CDKN1A, CFB, CFHR3, CHRM4, CHRNA5, CIMAP1B, COL9A3, COX19, CPLANE2, CXCL10, CXCL11, DDX60L, DENND1A, DEXI, DTX3L, EMC9, ENDOV, ENTPD7, EPCAM, FA2H, FAM149A, FAM167B, FANCL, FBXO39, GARIN3, GAS2L2, GBP2, GBP7, GCA, GCAT, GJC2, GJD3, GMEB2, GPR27, GRIPAP1, GSTM3, HECTD2, HEPACAM2, HERC5, HLA-B, HLA-DPA1, HLA-DPB1, HLA-DQA1, HLA-DQB1, HNRNPC, HOXC9, HPS4, HSPA12A, HSPBAP1, IDO2, IFI44, IL2RA, IL32, IL5, INPP4B, KAT2A, KCNN3, KCTD14, KDM7A, KIAA1755, KLRF2, LCAT, LCK, LRRC8B, MAD2L2, MARS2, MAST3, MED18, MFSD1, MICB, MMP25, MX1, MYH9, NDUFC2-KCTD14, NDUFS4, NKX2-6, NSL1, NUMA1, OAS2, OAS3, PARP15, PATL1, PDCD1LG2, PLAAT2, PLCL1, PLEKHA4, PLEKHH1, PLEKHM3, PSMB8, PSMB9, PXT1, QNG1, RBL1, RHOC, RHOV, RNF181, RPS14, RSAD2, SAMHD1, SCO2, SECTM1, SERBP1, SH3TC2, SIL1, SLC16A12, SMCO2, SP140, SPMAP2L, SYCE3, TAF7L, TAP1, TBC1D20, TEX19, TMEM101, TMPRSS2, TNFAIP6, TNFRSF14, TOPORS, TRIM69, UBD, UBE2L6, UQCC5, VAMP1, VAT1, WARS1, WDR86, ZBTB12, ZDHHC6, ZFPM1, ZMYND15, ZNF283
Column: szad003_suppl_supplementary_tables.xlsx-Supplementary_Table_2-Unnamed_9
Caption: cells, CD with n = 5532 cells, and UC with n = 7865 cells (**Supplementary Table S1**)  Click here for additional data file

Genes (173): ADCY7, AFG2A, ANGPTL6, ANKRD52, APOBEC3F, APOL1, APOL2, APOL3, ARL2, ART3, BATF3, BAZ1B, BOLA2B, BRD2, BTN2A1, BTN2A2, C19orf12, C1RL, CALHM6, CANT1, CARD16, CASP4, CCL17, CD6, CDC40, CDHR5, CDKN1A, CFB, CFHR3, CHRM4, CHRNA5, CIMAP1B, CLCN6, CLIC2, COL9A3, COX19, CXCL11, CYGB, DDX60L, DEXI, DNAJB12, DTX3L, E2F4, EMC9, ENDOV, ENTHD1, EPCAM, EPN3, FA2H, FAM149A, FANCL, FBXO39, FMNL1, GARIN3, GBP2, GBP7, GCA, GCAT, GIMAP1, GJD3, GMEB2, GPR27, HECTD2, HEPACAM2, HERC5, HLA-B, HLA-DPA1, HLA-DPB1, HLA-DQA1, HLA-DQB1, HNRNPC, HPS4, HSPBAP1, ICAM4, IDO2, IFI27L2, IFI44, IL2RA, IL32, IL5, INPP4B, IRF1, KAT2A, KCNN3, KCTD14, KDM7A, KIAA1143, KLKB1, LCAT, LCK, LRRC8B, MAD2L2, MARS2, MAST3, MED18, MFGE8, MICB, MMP25, MROH6, MVB12A, MX1, MYH9, NCBP2L, NDUFC2-KCTD14, NKX2-6, NLRC5, NSL1, NT5DC2, NUDT16, NUMA1, OAS2, OAS3, OPTC, PALM3, PARP15, PDCD1LG2, PLAAT2, PLCL1, PLEKHH1, PLEKHM3, PPAN-P2RY11, PSMB10, PSMB8, PSMB9, PXT1, QSER1, RBL1, RHOC, RIPK2, RNF181, RPS14, RSAD2, SAMD9L, SAMHD1, SCO2, SECTM1, SEPTIN4, SERBP1, SIL1, SLC16A12, SNAP91, SOCS1, SP140, SPMAP2L, SULT6B1, SYCE3, TAP1, TBC1D20, TCAF1, TEX19, TMEM101, TMPRSS2, TNFAIP6, TNFRSF14, TNP2, TOPORS, TRIM69, UBD, UBE2L6, UQCC5, VAMP1, VAT1, WARS1, WDR86, ZBTB12, ZBTB22, ZDHHC6, ZFPM1, ZMYND15, ZNF283, ZNF583, ZNF687, ZSCAN26
Column: szad003_suppl_supplementary_tables.xlsx-Supplementary_Table_4-Rectum_Differentially_Expressed_Genes
Caption: cells, CD with n = 5532 cells, and UC with n = 7865 cells (**Supplementary Table S1**)  Click here for additional data file

Genes (126): ANGPTL6, APOL1, APOL2, ARL2, ART3, BRD2, BTN2A1, BTN2A2, C1RL, CANT1, CARD16, CD6, CDHR5, CDKN1A, CHRM4, CIITA, CIMAP1B, COL9A3, COX19, CXCL10, CXCL11, CYGB, DDX60L, DEXI, DTX3L, EIF3A, EMC9, ENDOV, EPCAM, FA2H, FAM149A, FAM167B, FBXO39, GBP2, GBP7, GCA, GCAT, GJD3, GMEB2, GPR27, HECTD2, HEPACAM2, HERC5, HLA-B, HLA-DPB1, HLA-DQA1, HLA-DQB1, HLA-DRB1, HPS4, HSPBAP1, IDO2, IFI27L2, IFI44, IL2RA, IL32, IL5, INPP4B, IRF1, KAT2A, KCNN3, KDM7A, KIAA1755, LCAT, LCK, LRRC8B, MAD2L2, MAST3, MICB, MMP25, MX1, MYH9, NDRG1, NELFE, NKX2-6, NT5DC2, NUMA1, OAS2, OAS3, PARP15, PATL1, PDCD1LG2, PLAAT2, PLEKHH1, PLEKHM3, PSMB8, PSMB9, RBL1, RHOC, RNF181, RPS14, RSAD2, SAMHD1, SCO2, SECTM1, SEPTIN4, SERBP1, SH3TC2, SLC16A12, SMCO2, SMG1, SP140, SYCE3, TAP1, TBC1D20, TEX19, TM4SF5, TMC6, TMEM101, TMPRSS2, TNFAIP6, TNFRSF14, TOPORS, TRIM69, UBD, UBE2L6, UQCC5, VAMP1, VAT1, VPS13C, WDR86, ZBTB12, ZBTB22, ZDHHC6, ZFPM1, ZMYND15, ZNF283
Column: szad003_suppl_supplementary_tables.xlsx-Supplementary_Table_4-Unnamed_4
Caption: cells, CD with n = 5532 cells, and UC with n = 7865 cells (**Supplementary Table S1**)  Click here for additional data file

Genes (133): A2M, ADCY7, AGR2, APOL1, APOL2, APOL3, ARL2, ARSA, ART3, BRD2, BTN2A1, BTN2A2, C1RL, C4orf51, CANT1, CARD16, CCDC149, CD6, CDKN1A, CFB, CHN1, CHRNA5, CIMAP1B, CLIC2, COX19, CXCL11, CYGB, CYLD, DDX60L, DEXI, DLX2, DTX3L, EMC9, ENDOV, FAM149A, FBXO39, GARIN3, GBP2, GBP7, GCA, GCAT, GIMAP1, GJD3, GMEB2, GNG12, GPR27, H3-5, H3C14, HECTD2, HEPACAM2, HERC5, HLA-B, HLA-DPA1, HLA-DPB1, HLA-DQA1, HNRNPC, HPS4, HSPBAP1, ICAM4, IDO2, IFI27L2, IFI44, IL2RA, IL5, INPP4B, IRF1, KAT2A, KCTD20, KDM7A, KIAA1755, LCAT, LCK, LIPA, LRRC8B, MAD2L2, MARS2, MAST3, MFGE8, MICB, MMP25, MVB12A, MX1, MYH9, NDUFC2-KCTD14, NKX2-6, NLRC5, NSL1, NUMA1, OAS3, OCIAD2, OPTC, PARP15, PDCD1LG2, PER1, PLAAT2, PLEKHH1, PLEKHM3, PSMB8, PSMB9, QSER1, RBL1, RNF181, RPS14, RSAD2, SAMD9L, SAMHD1, SCO2, SECTM1, SEPTIN4, SIL1, SLC16A12, SP140, SPMAP2L, SYCE3, TAP1, TBC1D20, TEX19, TM4SF5, TMEM101, TMPRSS2, TNFAIP6, TNFRSF14, TOPORS, TRIM69, UBE2L6, UQCC5, VAMP1, VAT1, WDR86, ZBTB12, ZDHHC6, ZMYND15, ZNF283
Column: szad003_suppl_supplementary_tables.xlsx-Supplementary_Table_4-Unnamed_10
Caption: cells, CD with n = 5532 cells, and UC with n = 7865 cells (**Supplementary Table S1**)  Click here for additional data file

Genes (5): ABCA6, APOL2, GLI1, GPR20, SYCE3
Column: szad003_suppl_supplementary_tables.xlsx-Supplementary_Table_6-Unnamed_7; szad003_suppl_supplementary_tables.xlsx-Supplementary_Table_6-Unnamed_15
Caption: cells, CD with n = 5532 cells, and UC with n = 7865 cells (**Supplementary Table S1**)  Click here for additional data file

Genes (27): ADD1, ARL2, BRD2, CDHR5, CHI3L1, CIMAP1B, CXCL11, CYGB, DDX39A, FBXO39, GPRC6A, HERC5, HLA-DPB1, IDO2, IFI44, IL5, KDM7A, LRRC8B, MOB3A, MX1, PDCD1LG2, PNMA5, PSMB9, RPS14, RSAD2, SYCE3, TMPRSS2
Column: szad003_suppl_supplementary_tables.xlsx-Supplementary_Table_7-Unnamed_7
Caption: cells, CD with n = 5532 cells, and UC with n = 7865 cells (**Supplementary Table S1**)  Click here for additional data file

Genes (9): CD274, CD34, CD80, MCAM, NT5E, PDCD1LG2, PTPRC, THY1, VCAM1
Column: szad003_suppl_supplementary_methods.docx-0-Antigen
Caption: Click here for additional data file

Paper: PMC9985114
